Source: Rummagene, which extracts columns of genes from supplementary tables. Genes are given as human symbols even where the study used another organism, and not in the table's order.

Genes (7): GAPDH, HPDL, ISCU, MTO1, NARS2, NDUFA13, SLC25A3
Column: DataSheet_1.docx-1-Genes
Caption: the 2−ΔΔCt method. The sequences of the primers used in qRT-PCR are listed in **Table S1**  Click here for additional data file

Paper: PMC8898832
